Paper: PMC12797063
Gene lists read by software from the paper's tables and supplementary files (Rummagene). Names were converted to human gene symbols, whatever the organism studied; row order is not kept.

Column: mmc2.xlsx-Table_S1-Unnamed_1
Genes (29): ACOX1, DPF2, HDAC1, KAT5, KAT8, HDAC2, SIRT6, BRD4, CDYL, ACSS2, SIRT1, HDAC7, HDAC3, HDAC5, TAF1, SIRT3, HDAC8, SIRT2, KAT7, ACADS, ACOX3, KAT6A, HDAC6, SIRT7, YEATS2, MLLT3, KAT2B, GCDH, ACOX2

Column: mmc2.xlsx-Table_S2-Table_S2_The_list_of_detailed_SNP_counts_and_their_effect_sizes_for_each_exposure_site; mmc2.xlsx-Table_S4-Table_S4_Summary_of_MR_results_for_different_analysis_methods; mmc2.xlsx-Table_S5-Table_S5_Heterogeneity_results_of_the_Cochran_s_Q_test_for_MR_analysis; mmc2.xlsx-Table_S6-Table_S6_Horizontal_pleiotropy_results_for_MR_analysis; mmc2.xlsx-Table_S7-Table_S7_Harmonised_SNP-level_data_used_for_MR_analyses; and 1 more
Genes (8): SIRT3, ACOX3, YEATS2, SIRT1, DPF2, GCDH, HDAC7, ACSS2

Column: mmc2.xlsx-Table_S3-Table_S3_The_list_of_candidate_genes_used_for_Mendelian_randomization_MR_analyses
Genes (16): SIRT3, ACSS2, ACOX2, SIRT6, HDAC7, DPF2, ACADS, GCDH, ACOX1, SIRT1, HDAC3, YEATS2, KAT2B, ACOX3, SIRT2, HDAC1
